Gene lists read by software from the paper's tables and supplementary files (Rummagene). Names were converted to human gene symbols, whatever the organism studied; row order is not kept.

Genes (5): ABCA10 EXTL2 PHIP TRPM3 TSPO
Column: 41598_2022_Article_12866.nxml--Gene
Caption: traits, although the evidence for their biological function is supported by experimental studies (Table **3**)  Supporting evidence for genes and associated traits. For replication of gene-trait associations, see Table S6EXTL2ABCA10PHIPTRPM3TSPO

Genes (1082): AADACL3 AADACL4 ABCA1 ABCA10 ABCA12 ABCA4 ABCA6 ABCA8 ABCB8 ABCC1 ABCC11 ABCC8 ABCG2 ABR ACAA2 ACACA ACBD5 ACE ACHE ACOT4 ACVR1C ADAM8 ADAMTS10 ADAMTS18 ADAMTS2 ADAMTS20 ADAMTSL1 ADCY3 ADGB ADGRA3 ADGRB2 ADGRG5 ADGRV1 ADK ADM5 ADSS1 AGFG1 AHNAK AHSP AK5 AKAP12 AKAP3 AKR1B1 AKR1E2 ALB ALDH16A1 ALDH1B1 ALPK1 ALPK3 ALPP AMER3 ANAPC4 ANK3 ANKK1 ANKRD17 ANKRD24 ANKRD44 ANKRD50 ANKRD53 ANKS6 ANLN ANO1 ANO7 ANXA5 AOC2 APBB3 APEX1 APLP2 APOL5 APOLD1 ARAP2 ARAP3 ARFGEF2 ARHGAP17 ARHGAP23 ARHGEF12 ARHGEF2 ARHGEF28 ARHGEF37 ARID4B ART5 ASB10 ASCC1 ASPHD1 ATAD5 ATP10A ATP13A4 ATP7B ATP8A2 ATP8B1 B3GNT7 BAZ2A BBS1 BBS5 BCHE BEAN1 BEND6 BEST1 BICD2 BIN1 BMPR2 BPIFB3 BPIFB4 BPIFB6 BRAP BSN BTC BYSL C11orf58 C1orf105 C4orf36 C5orf34 CABIN1 CACTIN CAD CALHM1 CAMK2G CAMSAP3 CAMTA1 CAMTA2 CAPN12 CAPN13 CAPZA2 CARD9 CASP10 CASP4 CATSPERG CBFA2T3 CBS CBX8 CC2D1B CCAR2 CCDC13 CCDC158 CCDC17 CCDC175 CCDC178 CCDC180 CCDC186 CCDC191 CCDC62 CCDC88B CCNJL CCNT1 CCR8 CCT4 CD19 CD1A CD300A CD46 CD86 CD93 CDC42BPG CDH2 CDH20 CDHR4 CDK2 CDKL1 CEBPZ CENPE CEP250 CEP295 CEP350 CEP68 CEP85 CEPT1 CFAP58 CFAP65 CFI CHD1 CHD6 CHD8 CHGA CHID1 CHMP7 CHN2 CHPT1 CHRNA2 CHRNG CILK1 CILP CIMIP2B CIMIP7 CLCA2 CLCA4 CLUL1 CMTM2 CMYA5 CNGA4 CNOT10 CNOT12 CNTN1 CNTN5 CNTN6 CNTNAP2 CNTNAP4 COG5 COG6 COL12A1 COL5A2 COL6A5 COPA CPAP CPLANE1 CPNE8 CPSF4L CRACR2B CRIM1 CRYBG3 CSMD1 CSN2 CSPG4 CTAGE1 CTBS CTDSP2 CTLA4 CYFIP1 CYFIP2 CYLC2 CYP1A1 CYP2D6 CYP2W1 CYP4A11 CYP4X1 CYP4Z1 CYP7A1 DACT2 DAO DCAF12 DCAF5 DCST2 DCTN4 DDX56 DDX60L DEDD2 DENND2A DENND4B DEUP1 DGKG DHRS2 DHX29 DHX58 DIAPH3 DICER1 DIDO1 DIS3L DISP1 DLK2 DMAC2 DNAH10 DNAH11 DNAH12 DNAH14 DNAH17 DNAH6 DNAH8 DNAJB7 DOP1B DPM2 DPP4 DPY19L2 DRD5 DSC2 DSCAML1 DSP DST DUOX2 DUSP3 DUSP4 DYNC2H1 DYSF E2F3 EBF2 ECI1 ECM1 EDC3 EDEM3 EFHB EFHD1 EFR3A EHD4 EIF2AK3 EIF2B3 EIF4EBP3 ELL3 ELN EME1 EMILIN3 EML4 ENAM ENPP5 ENPP7 EOMES EPB41L1 EPB41L3 EPB41L4A EPG5 EPHA3 EPHB6 ERAP1 ERC2 ERG ERMARD ESAM ESF1 EVPL EXO1 EXOC3L1 EXOSC3 EXTL2 F5 FAM135A FAM149B1 FAM161A FAM167A FAM186B FAM227A FAM227B FARP1 FAT2 FAT3 FAT4 FBN2 FBXO33 FBXO38 FBXO41 FCAR FCHO1 FFAR1 FFAR4 FGA FLG FLRT1 FN1 FNBP1 FOXN1 FREM1 FREM2 FRMD1 FRY FSD1 FSTL4 FUCA2 FUT2 GALC GALK2 GALNT17 GALNT9 GANC GART GCKR GET4 GFM2 GGA1 GGA3 GJC3 GOLGA3 GOLGA4 GOLGB1 GORAB GPN3 GPR141 GPR15 GPR162 GPR179 GPR78 GRIK3 GRK4 GSG1 GSTM3 GTPBP4 H6PD HABP2 HAL HAO2 HAPLN1 HAUS3 HCAR1 HCN1 HDAC7 HDGFL1 HEATR1 HECTD4 HECW1 HELZ2 HERC6 HES6 HEY1 HGFAC HIPK2 HIPK4 HMCES HNRNPLL HOMER2 HOXC8 HPS3 HPS6 HROB HSPA5 HSPG2 HTR3D HTT HYDIN IARS2 ICAM1 ICE1 IDO1 IFIT1B IFITM5 IFNLR1 IFT22 IGFN1 IGSF21 IGSF9B IKBIP IL11RA IL17RA IL17RB IL23R IL2RB INPP1 INTS12 INTS9 INTU INVS IPPK IQCB1 IQGAP3 IRF7 IRS1 IST1 ITGA1 ITGA3 ITGA9 ITPKC IZUMO2 JADE2 KALRN KANSL2 KATNIP KCNIP1 KCNK3 KCNU1 KCP KCTD18 KCTD3 KDELR3 KDM4C KDM5A KIAA0319 KIF13B KIF20B KIF22 KIF9 KIFC3 KIN KIR3DL1 KLHDC4 KLHL14 KLHL30 KMT2D KNG1 KRR1 KRT12 KRT13 KRT26 KRT74 KRT78 KRT83 KRTAP19-5 KYAT3 LAMA1 LAMB2 LAMC2 LAMP1 LAMP3 LAX1 LBX2 LCE2A LCP2 LDHB LENG9 LGR6 LGSN LHCGR LILRA5 LMBRD1 LMF1 LMF2 LMTK1 LMTK2 LOXHD1 LRP1 LRP12 LRP1B LRRC14 LRRC2 LRRC31 LRRC52 LRRC74A LRRK1 LRRK2 LSS LTO1 LVRN LYPD8 MADD MAGI1 MAN2B2 MAP2 MAP3K10 MAP4 MARS2 MAS1 MATN3 MCTP1 MDGA2 MDN1 ME2 MEA1 MED1 MED12L MED13 MED16 MEGF6 MEGF8 MERTK METTL21A METTL22 MFGE8 MGARP MIB2 MICU3 MIIP MITF MLC1 MLPH MMP13 MMP17 MMP25 MMRN2 MMS22L MNMIP1 MOCOS MORC1 MPZL2 MROH2B MRPL48 MRPL49 MRPS9 MS4A10 MS4A8 MSANTD2 MSH3 MST1R MTCL2 MTERF3 MTHFD1 MTMR9 MTSS1 MTUS1 MUC12 MUC16 MUC5B MXI1 MYBPC1 MYCBPAP MYEOV MYH15 MYL6B MYLK3 MYLK4 MYO15A MYOF MYOG N4BP2 NACA NAV2 NBEAL1 NCKIPSD NCOA6 NDEL1 NDST2 NDUFS1 NEBL NEDD1 NEK4 NELL1 NID1 NID2 NKD1 NKD2 NLRP13 NME4 NMUR2 NOL4 NOS1 NOTCH3 NPAS1 NPRL2 NPVF NR2E3 NRAP NRIP1 NSUN2 NTRK1 NUBP1 NUGGC NUP210 NUP62 NUP93 NVL OBSCN OBSL1 OCSTAMP ODAPH OLFM2 OLFML1 OR10J1 OR10Q1 OR10S1 OR10T2 OR11A1 OR13C3 OR1F1 OR1K1 OR2AE1 OR2G6 OR2K2 OR2Y1 OR4A16 OR4C16 OR4C6 OR51G1 OR51T1 OR52B4 OR52H1 OR5AU1 OR5F1 OR5M8 OR6A2 OR6C70 OR6T1 OR7A10 OR8B3 OR9G4 OSBPL3 OTOF OTOL1 OTUD6B OTULINL OXNAD1 P2RX4 P3H4 PADI2 PANK4 PAPSS1 PARP2 PARP4 PAXIP1 PBLD PCDH15 PCDH18 PCDHA10 PCDHA3 PCDHB1 PCDHGA4 PCDHGB2 PCDHGB5 PCM1 PCNX4 PCSK9 PDCD11 PDE4DIP PDGFC PDGFRL PDHX PDS5B PDZRN4 PEAK1 PEX19 PFKP PGBD4 PHAX PHGDH PHIP PHRF1 PHTF2 PIDD1 PIEZO1 PINK1 PIWIL2 PKD1L1 PKD1L3 PKDREJ PKHD1L1 PKP1 PLA2G3 PLEKHG1 PLEKHG5 PLEKHH1 PLIN4 PLPPR4 PLSCR4 PLSCR5 PLTP PLXNB2 PLXNC1 PML PNLDC1 PNPLA1 PNPLA5 PNPLA7 PODNL1 POLN POLQ POM121L2 POSTN POTEA PPEF2 PPIL3 PPIP5K2 PPL PPP1R15A PPP1R18 PPP2R3A PPP6R3 PPRC1 PRADC1 PRDM15 PREPL PREX1 PRKCQ PRKDC PRMT2IP PROCA1 PROM1 PRPF8 PRR12 PRR21 PRRC2C PRSS23 PRSS33 PSG9 PSMB9 PSMD2 PSME4 PSRC1 PTCH2 PTCHD4 PTGS1 PTPRQ PTPRS PVRIG PYHIN1 PYROXD1 QPRT QRICH1 RAB3GAP1 RABGAP1L RABGEF1 RADIL RALGAPB RANBP3L RASA1 RASAL3 RASGRF1 RBMS2 RDX RECQL RECQL4 REXO1 RGL3 RGS12 RGS21 RGSL1 RHBDF2 RIF1 RINL RIPOR3 RNASE1 RNASE8 RNF123 RNF149 RNF212 RNF213 ROS1 RP1L1 RPAP1 RPGRIP1 RSPO2 RTBDN RUBCNL RUFY1 RUNX1 RUNX2 RXFP1 S100A3 SACK1A SACK1B SACK1D SACK1H SALL2 SAMD1 SAMD4B SAMD9L SARDH SAXO6 SBNO2 SCLT1 SCN10A SCRN1 SCUBE3 SDHA SDK2 SEC16B SEC22A SEC24D SELL SELP SEMA3B SEMA3G SEMA4D SEMA7A SEMG1 SEPTIN14 SERPINB11 SETD3 SETDB1 SETX SGK2 SH2B3 SH3BP5 SH3D19 SHC4 SIK3 SIRPG SKA3 SLC12A6 SLC12A7 SLC16A5 SLC17A6 SLC22A16 SLC25A22 SLC26A5 SLC26A6 SLC2A12 SLC2A2 SLC35B2 SLC35F2 SLC45A2 SLC4A2 SLC6A19 SLC6A2 SLC9A8 SLC9D1 SLFN13 SLIT2 SMC1B SMPD1 SMYD3 SNRK SNX25 SOCS6 SON SORCS1 SORL1 SORT1 SOX6 SPAG17 SPAM1 SPATA24 SPATA31D1 SPATA31F1 SPIC SPIDR SPRY4 SPTA1 SPTY2D1 SREBF1 SSH1 SSX2IP STARD13 STN1 STRA6 STRIP2 SUCLG1 SULF2 SULT1C2 SULT1C4 SUN2 SUSD2 SVIL SYMPK SYNJ1 SYNJ2 SYNM SYNPO2 SYT5 SZT2 TAF1C TAF1D TAF6L TANC1 TAPBPL TAS2R8 TAS2R9 TBC1D1 TBC1D10A TBC1D5 TBL3 TBX15 TBX20 TCF7 TCF7L1 TCHH TDRD3 TECTA TENM3 TEP1 TESPA1 TET2 TG TGM6 THBS1 TLE2 TLN1 TLN2 TLR10 TMC2 TMCC3 TMED2 TMEM116 TMEM130 TMEM131L TMEM132C TMEM161A TMEM169 TMEM181 TMEM214 TMEM267 TMEM41A TMEM79 TMT1A TMTC4 TNC TNFAIP3 TNFRSF10A TNFRSF19 TNK2 TNN TNS1 TOPAZ1 TPO TPR TPSG1 TRAFD1 TRANK1 TRAPPC11 TRAPPC8 TRAPPC9 TRIM13 TRIM22 TRIM25 TRIM32 TRIM56 TRIM69 TRMT1 TRMT13 TRPM3 TRPM8 TSC22D1 TSFM TSLIG2 TSLIG3B TSPO TTBK2 TTC21A TTC3 TTC38 TTC39B TTLL10 TTLL13 TTLL6 TTN TTR TTYH1 TUBAL3 TUBGCP6 TYR UACA UBA7 UBASH3A UBE4A UGT2B28 UHRF2 UNC45A UNC79 UNC80 USHBP1 USP21 USP3 USP34 UTP20 UTP25 VCPIP1 VIPR2 VIRMA VLDLR VNN1 VSIG8 VWA3A VWA5B2 VWDE VWF WAPL WBP2 WDFY3 WDR17 WDR25 WDR81 WDR87 WDR90 WHRN XIRP2 XKR4 YLPM1 ZAN ZBED4 ZBTB11 ZBTB18 ZBTB21 ZBTB3 ZBTB39 ZBTB40 ZBTB8B ZC3H18 ZDHHC13 ZDHHC3 ZDHHC6 ZEB1 ZFHX3 ZGRF1 ZMYM5 ZMYND15 ZNF213 ZNF223 ZNF227 ZNF23 ZNF230 ZNF234 ZNF235 ZNF268 ZNF277 ZNF28 ZNF350 ZNF366 ZNF385D ZNF408 ZNF438 ZNF442 ZNF469 ZNF470 ZNF486 ZNF521 ZNF549 ZNF572 ZNF577 ZNF589 ZNF599 ZNF622 ZNF624 ZNF627 ZNF646 ZNF675 ZNF717 ZNF737 ZNF765 ZNF782 ZNF845 ZSCAN18 ZSCAN26
Column: 41598_2022_12866_MOESM2_ESM.xlsx-TableS3-Unnamed_11
Caption: Phenotype definitions are shown in Table **S1**  Supplementary Information 2

Paper: PMC9167281
